Paper: PMC12613323
Source: Rummagene, which extracts columns of genes from supplementary tables. Genes are given as human symbols even where the study used another organism, and not in the table's order.

Column: cm5c02310_si_001.pdf-1-S4
Genes (9): RPS23 RPS13 RPS15 RPS29 RPS27 RPS21 RPS26 RPS28 RPS17
